Source: Rummagene, which extracts columns of genes from supplementary tables. Genes are given as human symbols even where the study used another organism, and not in the table's order.

Genes (8): FAM186A CLINT1 TNKS2 LEP PUS3 CLCNKA UGT1A5 EGFL8
Column: NIHMS1607577-supplement-2.xlsx-Supplementary_Table_5b_HIV__Del-Unnamed_164
Caption: Kampala. Of these, 118 comprised our discovery cohort and 89 comprised our extension cohort (**Supplementary Tables 1**)

Genes (9): RHEBL1 CLCNKB TRIM8 SLC4A1 KCNK16 MFRP PCDHGA8 LFNG UGT1A9
Column: NIHMS1607577-supplement-2.xlsx-Supplementary_Table_5b_HIV__Del-Unnamed_165
Caption: Kampala. Of these, 118 comprised our discovery cohort and 89 comprised our extension cohort (**Supplementary Tables 1**)

Genes (9): LIMK1 SLC6A4 CLK2 PCDHA9 KAZALD1 UGT1A4 LYLDT1 UQCC2 JAM3
Column: NIHMS1607577-supplement-2.xlsx-Supplementary_Table_5b_HIV__Del-Unnamed_166
Caption: Kampala. Of these, 118 comprised our discovery cohort and 89 comprised our extension cohort (**Supplementary Tables 1**)

Genes (9): MATR3 PLK3 UGT1A1 ZNF641 KCNK17 BCO2 LRCH4 SMARCE1 SFXN3
Column: NIHMS1607577-supplement-2.xlsx-Supplementary_Table_5b_HIV__Del-Unnamed_167
Caption: Kampala. Of these, 118 comprised our discovery cohort and 89 comprised our extension cohort (**Supplementary Tables 1**)

Genes (10): SP2 UGT1A3 MAML1 SLC25A28 CNN3 OR10AD1 MCM7 TMEM242 TMPRSS13 BTBD9
Column: NIHMS1607577-supplement-2.xlsx-Supplementary_Table_5b_HIV__Del-Unnamed_168
Caption: Kampala. Of these, 118 comprised our discovery cohort and 89 comprised our extension cohort (**Supplementary Tables 1**)

Genes (9): SLC26A8 ELOVL3 DELE1 STAT3 DNAJB9 SP7 FEV CNR2 KIRREL3
Column: NIHMS1607577-supplement-2.xlsx-Supplementary_Table_5b_HIV__Del-Unnamed_169
Caption: Kampala. Of these, 118 comprised our discovery cohort and 89 comprised our extension cohort (**Supplementary Tables 1**)

Genes (9): KRT74 IP6K3 PID1 MARVELD1 BUD13 MDH2 COL8A2 JAKMIP2 STAT5A
Column: NIHMS1607577-supplement-2.xlsx-Supplementary_Table_5b_HIV__Del-Unnamed_170
Caption: Kampala. Of these, 118 comprised our discovery cohort and 89 comprised our extension cohort (**Supplementary Tables 1**)

Genes (9): FGD4 DDX46 TMEM25 STAT5B MEOX2 COL9A2 CCDC167 ATG16L1 PCGF6
Column: NIHMS1607577-supplement-2.xlsx-Supplementary_Table_5b_HIV__Del-Unnamed_171
Caption: Kampala. Of these, 118 comprised our discovery cohort and 89 comprised our extension cohort (**Supplementary Tables 1**)

Genes (9): ASB8 RPUSD4 LOXL4 COL11A1 SUPT4H1 GFPT2 PSORS1C1 MEST ANKZF1
Column: NIHMS1607577-supplement-2.xlsx-Supplementary_Table_5b_HIV__Del-Unnamed_172
Caption: Kampala. Of these, 118 comprised our discovery cohort and 89 comprised our extension cohort (**Supplementary Tables 1**)

Genes (9): USP40 SUPT6H COL16A1 FYRD1 SLC23A1 MET ZDHHC16 PSORS1C2 KRT72
Column: NIHMS1607577-supplement-2.xlsx-Supplementary_Table_5b_HIV__Del-Unnamed_173
Caption: Kampala. Of these, 118 comprised our discovery cohort and 89 comprised our extension cohort (**Supplementary Tables 1**)

Genes (8): COPA HJURP TADA2A PCGF5 MKLN1 GNPDA1 PRICKLE1 UBASH3B
Column: NIHMS1607577-supplement-2.xlsx-Supplementary_Table_5b_HIV__Del-Unnamed_174
Caption: Kampala. Of these, 118 comprised our discovery cohort and 89 comprised our extension cohort (**Supplementary Tables 1**)

Genes (9): LZTS2 DIXDC1 HES6 BCDIN3D CORT OARD1 SRA1 NUDT1 TBX2
Column: NIHMS1607577-supplement-2.xlsx-Supplementary_Table_5b_HIV__Del-Unnamed_175
Caption: Kampala. Of these, 118 comprised our discovery cohort and 89 comprised our extension cohort (**Supplementary Tables 1**)

Genes (9): RAD50 LCOR KIF6 ASIC4 COXFA4 CPT2 ZC3H12C ALG10B HNF1B
Column: NIHMS1607577-supplement-2.xlsx-Supplementary_Table_5b_HIV__Del-Unnamed_176
Caption: Kampala. Of these, 118 comprised our discovery cohort and 89 comprised our extension cohort (**Supplementary Tables 1**)

Genes (9): KIF20A CR1 GLB1L2 TMEM217 MLX DOCK10 NDUFA5 MRPL43 CPNE8
Column: NIHMS1607577-supplement-2.xlsx-Supplementary_Table_5b_HIV__Del-Unnamed_177
Caption: Kampala. Of these, 118 comprised our discovery cohort and 89 comprised our extension cohort (**Supplementary Tables 1**)

Genes (9): THRA PYROXD2 ESAM KRT80 NDUFB2 MREG FGD2 CR1L G3BP1
Column: NIHMS1607577-supplement-2.xlsx-Supplementary_Table_5b_HIV__Del-Unnamed_178
Caption: Kampala. Of these, 118 comprised our discovery cohort and 89 comprised our extension cohort (**Supplementary Tables 1**)

Genes (9): PECR ALKBH8 NOS3 TAMALIN TNFAIP1 ATP5MK APBB3 CR2 PI16
Column: NIHMS1607577-supplement-2.xlsx-Supplementary_Table_5b_HIV__Del-Unnamed_179
Caption: Kampala. Of these, 118 comprised our discovery cohort and 89 comprised our extension cohort (**Supplementary Tables 1**)

Genes (8): TNIP1 ATAD1 C6orf89 TOP2A CRABP2 CNOT4 KRT78 FDXACB1
Column: NIHMS1607577-supplement-2.xlsx-Supplementary_Table_5b_HIV__Del-Unnamed_180
Caption: Kampala. Of these, 118 comprised our discovery cohort and 89 comprised our extension cohort (**Supplementary Tables 1**)

Genes (9): C11orf52 ANO6 ARHGAP19 DNAJC7 ARMC12 MFF CRP NPY RACK1
Column: NIHMS1607577-supplement-2.xlsx-Supplementary_Table_5b_HIV__Del-Unnamed_181
Caption: Kampala. Of these, 118 comprised our discovery cohort and 89 comprised our extension cohort (**Supplementary Tables 1**)

Genes (9): SMIM29 SLU7 ITPRIP TUBG1 ACKR3 NPTX2 CRYZ ARID2 VPS26B
Column: NIHMS1607577-supplement-2.xlsx-Supplementary_Table_5b_HIV__Del-Unnamed_182
Caption: Kampala. Of these, 118 comprised our discovery cohort and 89 comprised our extension cohort (**Supplementary Tables 1**)

Genes (7): LEMD2 GLB1L3 RGS14 RNPEPL1 NRCAM UBTF CSF1
Column: NIHMS1607577-supplement-2.xlsx-Supplementary_Table_5b_HIV__Del-Unnamed_183
Caption: Kampala. Of these, 118 comprised our discovery cohort and 89 comprised our extension cohort (**Supplementary Tables 1**)

Genes (8): SEC24A NRF1 VTN TIRAP MARCHF4 CSF3R ZBTB9 CDHR1
Column: NIHMS1607577-supplement-2.xlsx-Supplementary_Table_5b_HIV__Del-Unnamed_184
Caption: Kampala. Of these, 118 comprised our discovery cohort and 89 comprised our extension cohort (**Supplementary Tables 1**)

Genes (8): C1QTNF5 OCM2 CSRP1 WDFY1 WNT3 OPALIN CPLX2 ZBTB12
Column: NIHMS1607577-supplement-2.xlsx-Supplementary_Table_5b_HIV__Del-Unnamed_185
Caption: Kampala. Of these, 118 comprised our discovery cohort and 89 comprised our extension cohort (**Supplementary Tables 1**)

Genes (9): ZNF740 FAXDC2 WNT9B OPN4 CTBS PANX3 TSPO2 OGDH NYAP2
Column: NIHMS1607577-supplement-2.xlsx-Supplementary_Table_5b_HIV__Del-Unnamed_186
Caption: Kampala. Of these, 118 comprised our discovery cohort and 89 comprised our extension cohort (**Supplementary Tables 1**)

Genes (8): CTH PCGF2 ZDBF2 APOA5 FAM114A2 HOGA1 UNC5CL ORC5
Column: NIHMS1607577-supplement-2.xlsx-Supplementary_Table_5b_HIV__Del-Unnamed_187
Caption: Kampala. Of these, 118 comprised our discovery cohort and 89 comprised our extension cohort (**Supplementary Tables 1**)

Genes (8): TRIM25 BRD8 CTPS1 SORCS1 USP37 SERPINE1 TMEM45B KCTD20
Column: NIHMS1607577-supplement-2.xlsx-Supplementary_Table_5b_HIV__Del-Unnamed_188
Caption: Kampala. Of these, 118 comprised our discovery cohort and 89 comprised our extension cohort (**Supplementary Tables 1**)

Genes (9): CTDSP1 PAX4 TCERG1 CTSE PIK3AP1 PXT1 POU2AF3 REDIC1 VEZF1
Column: NIHMS1607577-supplement-2.xlsx-Supplementary_Table_5b_HIV__Del-Unnamed_189
Caption: Kampala. Of these, 118 comprised our discovery cohort and 89 comprised our extension cohort (**Supplementary Tables 1**)

Genes (9): BTNL3 MORN4 PCOLCE ZNF207 PIH1D2 CTSK GXYLT1 GAL3ST2 LHFPL5
Column: NIHMS1607577-supplement-2.xlsx-Supplementary_Table_5b_HIV__Del-Unnamed_190
Caption: Kampala. Of these, 118 comprised our discovery cohort and 89 comprised our extension cohort (**Supplementary Tables 1**)

Genes (9): CTSS NXPE1 TAF15 TMPRSS12 HNRNPA0 SCUBE3 TMBIM1 ZFYVE27 PDE1C
Column: NIHMS1607577-supplement-2.xlsx-Supplementary_Table_5b_HIV__Del-Unnamed_191
Caption: Kampala. Of these, 118 comprised our discovery cohort and 89 comprised our extension cohort (**Supplementary Tables 1**)

Genes (8): KRT6C PDGFA CYP2J2 NXPE2 LMAN2 RND2 FRA10AC1 RAB17
Column: NIHMS1607577-supplement-2.xlsx-Supplementary_Table_5b_HIV__Del-Unnamed_192
Caption: Kampala. Of these, 118 comprised our discovery cohort and 89 comprised our extension cohort (**Supplementary Tables 1**)

Genes (9): SPINK5 NCR3 CYP4A11 RNF25 COIL JAML ANKRD22 KRT73 PDK4
Column: NIHMS1607577-supplement-2.xlsx-Supplementary_Table_5b_HIV__Del-Unnamed_193
Caption: Kampala. Of these, 118 comprised our discovery cohort and 89 comprised our extension cohort (**Supplementary Tables 1**)

Genes (9): SFXN2 CYP4B1 SOX30 COPS7B C1QL4 LY6G6F SLC26A4 AKAP1 CWF19L2
Column: NIHMS1607577-supplement-2.xlsx-Supplementary_Table_5b_HIV__Del-Unnamed_194
Caption: Kampala. Of these, 118 comprised our discovery cohort and 89 comprised our extension cohort (**Supplementary Tables 1**)

Genes (9): MDGA1 KRT79 BORCS7 PEX1 DAB1 MRPL44 KIF3A EPX POGLUT3
Column: NIHMS1607577-supplement-2.xlsx-Supplementary_Table_5b_HIV__Del-Unnamed_195
Caption: Kampala. Of these, 118 comprised our discovery cohort and 89 comprised our extension cohort (**Supplementary Tables 1**)

Genes (7): TRPM8 CD55 SYT10 CDK14 PIP4K2B MGAT4B LAYN
Column: NIHMS1607577-supplement-2.xlsx-Supplementary_Table_5b_HIV__Del-Unnamed_196
Caption: Kampala. Of these, 118 comprised our discovery cohort and 89 comprised our extension cohort (**Supplementary Tables 1**)

Genes (7): DBT TTC36 PGAM2 ANKRD33 ATG9A SPOP B4GALT7
Column: NIHMS1607577-supplement-2.xlsx-Supplementary_Table_5b_HIV__Del-Unnamed_197
Caption: Kampala. Of these, 118 comprised our discovery cohort and 89 comprised our extension cohort (**Supplementary Tables 1**)

Genes (9): PATE1 ABCB1 SYNPO GADD45A MLPH GSTO2 FOXN1 H1-7 PNPLA1
Column: NIHMS1607577-supplement-2.xlsx-Supplementary_Table_5b_HIV__Del-Unnamed_198
Caption: Kampala. Of these, 118 comprised our discovery cohort and 89 comprised our extension cohort (**Supplementary Tables 1**)

Genes (8): DDOST C11orf65 OR8S1 ABCB4 PPM1D RETREG2 RNF44 SFR1
Column: NIHMS1607577-supplement-2.xlsx-Supplementary_Table_5b_HIV__Del-Unnamed_199
Caption: Kampala. Of these, 118 comprised our discovery cohort and 89 comprised our extension cohort (**Supplementary Tables 1**)

Genes (9): CNTNAP1 AMIGO2 ADAMTS15 CLPSL1 CALHM3 PHKG1 GLB1L DHX9 ABLIM3
Column: NIHMS1607577-supplement-2.xlsx-Supplementary_Table_5b_HIV__Del-Unnamed_200
Caption: Kampala. Of these, 118 comprised our discovery cohort and 89 comprised our extension cohort (**Supplementary Tables 1**)

Genes (9): MPZL3 DGKE HMGXB3 SPAG16 TREML1 DFFA ACSM6 KRT77 PIK3CG
Column: NIHMS1607577-supplement-2.xlsx-Supplementary_Table_5b_HIV__Del-Unnamed_201
Caption: Kampala. Of these, 118 comprised our discovery cohort and 89 comprised our extension cohort (**Supplementary Tables 1**)

Genes (7): CHPF TBC1D9B CCDC184 PIP TCAP LIPJ DFFB
Column: NIHMS1607577-supplement-2.xlsx-Supplementary_Table_5b_HIV__Del-Unnamed_202
Caption: Kampala. Of these, 118 comprised our discovery cohort and 89 comprised our extension cohort (**Supplementary Tables 1**)

Genes (6): DRC11 SKAP1 DHCR24 CLPSL2 ARHGAP26 HYLS1
Column: NIHMS1607577-supplement-2.xlsx-Supplementary_Table_5b_HIV__Del-Unnamed_203
Caption: Kampala. Of these, 118 comprised our discovery cohort and 89 comprised our extension cohort (**Supplementary Tables 1**)

Genes (7): TMEM218 BNIP5 AOC3 FSTL4 DIO1 NHEJ1 HECTD2
Column: NIHMS1607577-supplement-2.xlsx-Supplementary_Table_5b_HIV__Del-Unnamed_204
Caption: Kampala. Of these, 118 comprised our discovery cohort and 89 comprised our extension cohort (**Supplementary Tables 1**)

Genes (8): SLC37A2 DPH2 BECN1 ATP10B FAM124B MCCD1 FIGNL2 FGFBP3
Column: NIHMS1607577-supplement-2.xlsx-Supplementary_Table_5b_HIV__Del-Unnamed_205
Caption: Kampala. Of these, 118 comprised our discovery cohort and 89 comprised our extension cohort (**Supplementary Tables 1**)

Genes (7): OR8B12 N4BP3 DPT TM4SF20 KRT38 SAPCD1 NKX2-3
Column: NIHMS1607577-supplement-2.xlsx-Supplementary_Table_5b_HIV__Del-Unnamed_206
Caption: Kampala. Of these, 118 comprised our discovery cohort and 89 comprised our extension cohort (**Supplementary Tables 1**)

Genes (7): SLC35G1 SEPTIN8 MAB21L4 H3-5 DPYD OR8G5 KRT37
Column: NIHMS1607577-supplement-2.xlsx-Supplementary_Table_5b_HIV__Del-Unnamed_207
Caption: Kampala. Of these, 118 comprised our discovery cohort and 89 comprised our extension cohort (**Supplementary Tables 1**)

Genes (8): OR10G8 FAF2 TUBA4B DBX2 KRT36 CFAP58 DR1 PMS2
Column: NIHMS1607577-supplement-2.xlsx-Supplementary_Table_5b_HIV__Del-Unnamed_208
Caption: Kampala. Of these, 118 comprised our discovery cohort and 89 comprised our extension cohort (**Supplementary Tables 1**)

Genes (6): OR10G9 WWC1 ABCC3 PODXL DVL1 ARMC9
Column: NIHMS1607577-supplement-2.xlsx-Supplementary_Table_5b_HIV__Del-Unnamed_209
Caption: Kampala. Of these, 118 comprised our discovery cohort and 89 comprised our extension cohort (**Supplementary Tables 1**)

Genes (8): HIGD1C OR10S1 EFHD1 FBXW11 CALHM1 E2F2 KSR1 POLD2
Column: NIHMS1607577-supplement-2.xlsx-Supplementary_Table_5b_HIV__Del-Unnamed_210
Caption: Kampala. Of these, 118 comprised our discovery cohort and 89 comprised our extension cohort (**Supplementary Tables 1**)

Genes (6): POLR2J ACSL6 SPHKAP OR6T1 CDK5R1 ECE1
Column: NIHMS1607577-supplement-2.xlsx-Supplementary_Table_5b_HIV__Del-Unnamed_211
Caption: Kampala. Of these, 118 comprised our discovery cohort and 89 comprised our extension cohort (**Supplementary Tables 1**)

Genes (7): ECM1 OR4D5 JADE2 PON1 CACNA1G WNT10A BLOC1S2
Column: NIHMS1607577-supplement-2.xlsx-Supplementary_Table_5b_HIV__Del-Unnamed_212
Caption: Kampala. Of these, 118 comprised our discovery cohort and 89 comprised our extension cohort (**Supplementary Tables 1**)

Genes (6): S1PR1 HAP1 LARP1 PON2 SLC19A3 TBCEL
Column: NIHMS1607577-supplement-2.xlsx-Supplementary_Table_5b_HIV__Del-Unnamed_213
Caption: Kampala. Of these, 118 comprised our discovery cohort and 89 comprised our extension cohort (**Supplementary Tables 1**)

Genes (7): MAP3K14 HARS2 EDN2 TLCD5 PON3 FFAR4 ILKAP
Column: NIHMS1607577-supplement-2.xlsx-Supplementary_Table_5b_HIV__Del-Unnamed_214
Caption: Kampala. Of these, 118 comprised our discovery cohort and 89 comprised our extension cohort (**Supplementary Tables 1**)

Genes (7): ZNF346 PHC2 SPATA19 LIPM ITM2C SPAG9 POR
Column: NIHMS1607577-supplement-2.xlsx-Supplementary_Table_5b_HIV__Del-Unnamed_215
Caption: Kampala. Of these, 118 comprised our discovery cohort and 89 comprised our extension cohort (**Supplementary Tables 1**)

Genes (7): PPIA SLC13A2 GEMIN5 CYP26C1 HEPACAM EIF2D RHBDD1
Column: NIHMS1607577-supplement-2.xlsx-Supplementary_Table_5b_HIV__Del-Unnamed_216
Caption: Kampala. Of these, 118 comprised our discovery cohort and 89 comprised our extension cohort (**Supplementary Tables 1**)

Genes (7): LRIT2 PCDHGA12 ING5 EFNA1 PPP1R3A OAF UNC119
Column: NIHMS1607577-supplement-2.xlsx-Supplementary_Table_5b_HIV__Del-Unnamed_217
Caption: Kampala. Of these, 118 comprised our discovery cohort and 89 comprised our extension cohort (**Supplementary Tables 1**)

Genes (7): LRRTM2 SH2D4B EFNA3 PRKAR1B MTMR4 ANKK1 PLCD4
Column: NIHMS1607577-supplement-2.xlsx-Supplementary_Table_5b_HIV__Del-Unnamed_218
Caption: Kampala. Of these, 118 comprised our discovery cohort and 89 comprised our extension cohort (**Supplementary Tables 1**)

Genes (6): MYO18A PRKAR2B EFNA4 GPR15LG RNF214 CCDC69
Column: NIHMS1607577-supplement-2.xlsx-Supplementary_Table_5b_HIV__Del-Unnamed_219
Caption: Kampala. Of these, 118 comprised our discovery cohort and 89 comprised our extension cohort (**Supplementary Tables 1**)

Genes (6): CELSR2 PCDHB5 NOG SLC16A12 PRSS1 TMEM169
Column: NIHMS1607577-supplement-2.xlsx-Supplementary_Table_5b_HIV__Del-Unnamed_220
Caption: Kampala. Of these, 118 comprised our discovery cohort and 89 comprised our extension cohort (**Supplementary Tables 1**)

Genes (6): PRSS2 TSPOAP1 DNER MEGF6 BCL9L CC2D2B
Column: NIHMS1607577-supplement-2.xlsx-Supplementary_Table_5b_HIV__Del-Unnamed_221
Caption: Kampala. Of these, 118 comprised our discovery cohort and 89 comprised our extension cohort (**Supplementary Tables 1**)

Genes (6): FOXR1 EPHA2 KLHL3 B3GNT7 RELN ZNHIT3
Column: NIHMS1607577-supplement-2.xlsx-Supplementary_Table_5b_HIV__Del-Unnamed_222
Caption: Kampala. Of these, 118 comprised our discovery cohort and 89 comprised our extension cohort (**Supplementary Tables 1**)

Genes (7): ELAVL4 GOLGA7B EFTUD2 TSPAN17 PSMA2 SP140L DRC12
Column: NIHMS1607577-supplement-2.xlsx-Supplementary_Table_5b_HIV__Del-Unnamed_223
Caption: Kampala. Of these, 118 comprised our discovery cohort and 89 comprised our extension cohort (**Supplementary Tables 1**)

Genes (7): STK11IP OR8D1 RPL23 OR4F3 PSMC2 ELF3 MICA
Column: NIHMS1607577-supplement-2.xlsx-Supplementary_Table_5b_HIV__Del-Unnamed_224
Caption: Kampala. Of these, 118 comprised our discovery cohort and 89 comprised our extension cohort (**Supplementary Tables 1**)

Genes (7): OR8D2 MOGAT1 C10orf62 HAVCR1 PSPH TBX4 ELK4
Column: NIHMS1607577-supplement-2.xlsx-Supplementary_Table_5b_HIV__Del-Unnamed_225
Caption: Kampala. Of these, 118 comprised our discovery cohort and 89 comprised our extension cohort (**Supplementary Tables 1**)

Genes (5): OR8B4 AGAP1 ENO1 NPEPPS TAS2R38
Column: NIHMS1607577-supplement-2.xlsx-Supplementary_Table_5b_HIV__Del-Unnamed_226
Caption: Kampala. Of these, 118 comprised our discovery cohort and 89 comprised our extension cohort (**Supplementary Tables 1**)

Genes (5): GOSR1 TWIST2 IFIT1B ENSA PTN
Column: NIHMS1607577-supplement-2.xlsx-Supplementary_Table_5b_HIV__Del-Unnamed_227
Caption: Kampala. Of these, 118 comprised our discovery cohort and 89 comprised our extension cohort (**Supplementary Tables 1**)

Genes (6): EPB41 DIS3L2 MUC22 PTPN12 CCL4L1 CYFIP2
Column: NIHMS1607577-supplement-2.xlsx-Supplementary_Table_5b_HIV__Del-Unnamed_228
Caption: Kampala. Of these, 118 comprised our discovery cohort and 89 comprised our extension cohort (**Supplementary Tables 1**)

Genes (6): PKD2L2 NEU4 PTPRN2 RPS10-NUDT3 EPHA8 GOSR2
Column: NIHMS1607577-supplement-2.xlsx-Supplementary_Table_5b_HIV__Del-Unnamed_229
Caption: Kampala. Of these, 118 comprised our discovery cohort and 89 comprised our extension cohort (**Supplementary Tables 1**)

Genes (7): EPHB2 PTPRZ1 NR1D1 UQCRQ CENATAC AP1S3 FAM25A
Column: NIHMS1607577-supplement-2.xlsx-Supplementary_Table_5b_HIV__Del-Unnamed_230
Caption: Kampala. Of these, 118 comprised our discovery cohort and 89 comprised our extension cohort (**Supplementary Tables 1**)

Genes (7): LIPK TRAF4 AFF4 PURB EPHX1 SGPP2 TMEM225
Column: NIHMS1607577-supplement-2.xlsx-Supplementary_Table_5b_HIV__Del-Unnamed_231
Caption: Kampala. Of these, 118 comprised our discovery cohort and 89 comprised our extension cohort (**Supplementary Tables 1**)

Genes (7): RAC1 OR8D4 SPATA3 EPRS1 LIPN BLTP2 PRELID1
Column: NIHMS1607577-supplement-2.xlsx-Supplementary_Table_5b_HIV__Del-Unnamed_232
Caption: Kampala. Of these, 118 comprised our discovery cohort and 89 comprised our extension cohort (**Supplementary Tables 1**)

Genes (6): IL17B TMEM198 TBKBP1 POU2AF2 EPS15 RALA
Column: NIHMS1607577-supplement-2.xlsx-Supplementary_Table_5b_HIV__Del-Unnamed_233
Caption: Kampala. Of these, 118 comprised our discovery cohort and 89 comprised our extension cohort (**Supplementary Tables 1**)

Genes (5): PLEKHM1 MAT2B RARRES2 ESRRG ZFAND2B
Column: NIHMS1607577-supplement-2.xlsx-Supplementary_Table_5b_HIV__Del-Unnamed_234
Caption: Kampala. Of these, 118 comprised our discovery cohort and 89 comprised our extension cohort (**Supplementary Tables 1**)

Genes (6): PLET1 RFC2 MRPL22 ETV3 CPO MED24
Column: NIHMS1607577-supplement-2.xlsx-Supplementary_Table_5b_HIV__Del-Unnamed_235
Caption: Kampala. Of these, 118 comprised our discovery cohort and 89 comprised our extension cohort (**Supplementary Tables 1**)

Genes (6): RHEB MDH1B EXTL1 BSX PCDHB1 LRRC37A
Column: NIHMS1607577-supplement-2.xlsx-Supplementary_Table_5b_HIV__Del-Unnamed_236
Caption: Kampala. Of these, 118 comprised our discovery cohort and 89 comprised our extension cohort (**Supplementary Tables 1**)

Genes (7): RP9 TLX3 EXTL2 OR6X1 FBXO36 MED13 NUTM2A
Column: NIHMS1607577-supplement-2.xlsx-Supplementary_Table_5b_HIV__Del-Unnamed_237
Caption: Kampala. Of these, 118 comprised our discovery cohort and 89 comprised our extension cohort (**Supplementary Tables 1**)

Genes (7): NUTM2D RPA3 EYA3 OR6M1 KCNIP1 HDAC5 MTERF4
Column: NIHMS1607577-supplement-2.xlsx-Supplementary_Table_5b_HIV__Del-Unnamed_238
Caption: Kampala. Of these, 118 comprised our discovery cohort and 89 comprised our extension cohort (**Supplementary Tables 1**)

Genes (6): CCL24 ZNF354C F3 TOM1L1 UBE2F OR10G4
Column: NIHMS1607577-supplement-2.xlsx-Supplementary_Table_5b_HIV__Del-Unnamed_239
Caption: Kampala. Of these, 118 comprised our discovery cohort and 89 comprised our extension cohort (**Supplementary Tables 1**)

Genes (6): F5 SFRP4 GJC1 RPL26L1 OTOS OR10G7
Column: NIHMS1607577-supplement-2.xlsx-Supplementary_Table_5b_HIV__Del-Unnamed_240
Caption: Kampala. Of these, 118 comprised our discovery cohort and 89 comprised our extension cohort (**Supplementary Tables 1**)

Genes (6): SHH F13B COPS9 OR8B3 TOB1 SAR1B
Column: NIHMS1607577-supplement-2.xlsx-Supplementary_Table_5b_HIV__Del-Unnamed_241
Caption: Kampala. Of these, 118 comprised our discovery cohort and 89 comprised our extension cohort (**Supplementary Tables 1**)

Genes (6): OR8A1 PSME3 SLC4A2 OR6B3 FAAH MRNIP
Column: NIHMS1607577-supplement-2.xlsx-Supplementary_Table_5b_HIV__Del-Unnamed_242
Caption: Kampala. Of these, 118 comprised our discovery cohort and 89 comprised our extension cohort (**Supplementary Tables 1**)

Genes (5): DCTN4 FABP3 EIF1 C11orf87 SLC13A1
Column: NIHMS1607577-supplement-2.xlsx-Supplementary_Table_5b_HIV__Del-Unnamed_243
Caption: Kampala. Of these, 118 comprised our discovery cohort and 89 comprised our extension cohort (**Supplementary Tables 1**)

Genes (7): FCER1G PAIP2 SLC35B1 KANSL1L CC2D2B HOATZ SMO
Column: NIHMS1607577-supplement-2.xlsx-Supplementary_Table_5b_HIV__Del-Unnamed_245
Caption: Kampala. Of these, 118 comprised our discovery cohort and 89 comprised our extension cohort (**Supplementary Tables 1**)

Genes (5): KLLN PCDH12 RAMP2 PATE2 SP4
Column: NIHMS1607577-supplement-2.xlsx-Supplementary_Table_5b_HIV__Del-Unnamed_247
Caption: Kampala. Of these, 118 comprised our discovery cohort and 89 comprised our extension cohort (**Supplementary Tables 1**)

Genes (6): FAM13B FCGR2A HOXB13 METTL21A PATE4 SPAM1
Column: NIHMS1607577-supplement-2.xlsx-Supplementary_Table_5b_HIV__Del-Unnamed_248
Caption: Kampala. Of these, 118 comprised our discovery cohort and 89 comprised our extension cohort (**Supplementary Tables 1**)

Genes (5): SRI FCGR2B VAT1 FAM53C CCNYL1
Column: NIHMS1607577-supplement-2.xlsx-Supplementary_Table_5b_HIV__Del-Unnamed_249
Caption: Kampala. Of these, 118 comprised our discovery cohort and 89 comprised our extension cohort (**Supplementary Tables 1**)

Genes (5): REEP2 SNX19 APPBP2 FCGR3A AKR1D1
Column: NIHMS1607577-supplement-2.xlsx-Supplementary_Table_5b_HIV__Del-Unnamed_250
Caption: Kampala. Of these, 118 comprised our discovery cohort and 89 comprised our extension cohort (**Supplementary Tables 1**)

Genes (5): DDX41 P3H4 SLC23A3 FCGR3B SRPK2
Column: NIHMS1607577-supplement-2.xlsx-Supplementary_Table_5b_HIV__Del-Unnamed_251
Caption: Kampala. Of these, 118 comprised our discovery cohort and 89 comprised our extension cohort (**Supplementary Tables 1**)

Genes (5): STX1A LARS1 FGR GPBAR1 SPAG5
Column: NIHMS1607577-supplement-2.xlsx-Supplementary_Table_5b_HIV__Del-Unnamed_253
Caption: Kampala. Of these, 118 comprised our discovery cohort and 89 comprised our extension cohort (**Supplementary Tables 1**)

Genes (5): FH IGF2BP1 SYPL1 SLC16A14 CXXC5
Column: NIHMS1607577-supplement-2.xlsx-Supplementary_Table_5b_HIV__Del-Unnamed_254
Caption: Kampala. Of these, 118 comprised our discovery cohort and 89 comprised our extension cohort (**Supplementary Tables 1**)

Genes (5): FOXE3 TAF6 BLID C1QL1 UIMC1
Column: NIHMS1607577-supplement-2.xlsx-Supplementary_Table_5b_HIV__Del-Unnamed_256
Caption: Kampala. Of these, 118 comprised our discovery cohort and 89 comprised our extension cohort (**Supplementary Tables 1**)

Genes (5): TFR2 KDM3B FLG STARD3 HEPN1
Column: NIHMS1607577-supplement-2.xlsx-Supplementary_Table_5b_HIV__Del-Unnamed_258
Caption: Kampala. Of these, 118 comprised our discovery cohort and 89 comprised our extension cohort (**Supplementary Tables 1**)

Genes (5): DAW1 CBX1 TRIP6 RAB24 FMO1
Column: NIHMS1607577-supplement-2.xlsx-Supplementary_Table_5b_HIV__Del-Unnamed_259
Caption: Kampala. Of these, 118 comprised our discovery cohort and 89 comprised our extension cohort (**Supplementary Tables 1**)

Genes (6): DDX52 CLDN25 RBM27 FMO2 TEX44 TWIST1
Column: NIHMS1607577-supplement-2.xlsx-Supplementary_Table_5b_HIV__Del-Unnamed_260
Caption: Kampala. Of these, 118 comprised our discovery cohort and 89 comprised our extension cohort (**Supplementary Tables 1**)

Genes (5): NEURL1B PIKFYVE UBE2H DUSP14 FMO3
Column: NIHMS1607577-supplement-2.xlsx-Supplementary_Table_5b_HIV__Del-Unnamed_261
Caption: Kampala. Of these, 118 comprised our discovery cohort and 89 comprised our extension cohort (**Supplementary Tables 1**)

Genes (6): SYNRG CFAP65 TMED9 ZAN PATE3 MTOR
Column: NIHMS1607577-supplement-2.xlsx-Supplementary_Table_5b_HIV__Del-Unnamed_265
Caption: Kampala. Of these, 118 comprised our discovery cohort and 89 comprised our extension cohort (**Supplementary Tables 1**)

Genes (5): ZCCHC10 NR5A2 CASC3 EIF4H C2orf72
Column: NIHMS1607577-supplement-2.xlsx-Supplementary_Table_5b_HIV__Del-Unnamed_266
Caption: Kampala. Of these, 118 comprised our discovery cohort and 89 comprised our extension cohort (**Supplementary Tables 1**)

Genes (5): ACKR1 LAT2 ZNF652 WDR55 UNC80
Column: NIHMS1607577-supplement-2.xlsx-Supplementary_Table_5b_HIV__Del-Unnamed_268
Caption: Kampala. Of these, 118 comprised our discovery cohort and 89 comprised our extension cohort (**Supplementary Tables 1**)

Genes (5): PPM1E RUFY4 ANKHD1 WNT2 IFI6
Column: NIHMS1607577-supplement-2.xlsx-Supplementary_Table_5b_HIV__Del-Unnamed_269
Caption: Kampala. Of these, 118 comprised our discovery cohort and 89 comprised our extension cohort (**Supplementary Tables 1**)

Genes (5): XRCC2 SPDL1 SARM1 DUSP28 GABRD
Column: NIHMS1607577-supplement-2.xlsx-Supplementary_Table_5b_HIV__Del-Unnamed_270
Caption: Kampala. Of these, 118 comprised our discovery cohort and 89 comprised our extension cohort (**Supplementary Tables 1**)

Paper: PMC7498180 (part 3 of 10)
